Source: Rummagene, which extracts columns of genes from supplementary tables. Genes are given as human symbols even where the study used another organism, and not in the table's order.

Genes (7): IL10 CXCL10 IL4 IL6 CXCL1 CCL3 CCL5
Column: 41467_2024_55155_MOESM1_ESM.pdf-2-Unnamed_0

Paper: PMC11686291
